Paper: PMC12081308
Source: Rummagene, which extracts columns of genes from supplementary tables. Genes are given as human symbols even where the study used another organism, and not in the table's order.

Column: 41556_2025_1658_MOESM6_ESM.xlsx-RT-qPCR_primers-Gene
Genes (10): CDX2, FOSL1, GATA3, GATA4, GATA6, KLF17, POU5F1, TBP, TBXT, VIM

Column: 41556_2025_1658_MOESM8_ESM.xlsx-Fig2b-Sample_contribution_per_cluster; 41556_2025_1658_MOESM15_ESM.xlsx-Extended_Data_Fig3a-Sample_contribution_per_cluster; 41556_2025_1658_MOESM19_ESM.xlsx-Extended_Data_Fig7a-Sample_contribution_to_clusters; 41556_2025_1658_MOESM20_ESM.xlsx-Extended_Data_Fig8c-Sample_contribution_to_clusters
Genes (6): C2, C3, C4A, C5, C6, C7

Column: 41556_2025_1658_MOESM9_ESM.xlsx-Fig3h-H9_hiTSC_24h_A-485; 41556_2025_1658_MOESM13_ESM.xlsx-Extended_Data_Fig1e-HNES1_hiTSC_96h_dm-αKG; 41556_2025_1658_MOESM13_ESM.xlsx-Extended_Data_Fig1e-HNES1_hiTSC_24h_dm-αKG
Genes (6): CDX2, GATA3, KLF17, POU5F1, TBXT, VIM

Column: 41556_2025_1658_MOESM13_ESM.xlsx-Extended_Data_Fig1b-Gene
Genes (25): ACLY, ACO1, ACO2, ACSS2, CS, DLD, DLST, FH, GLS, GLUD1, IDH1, IDH2, IDH3A, IDH3B, IDH3G, MDH1, MDH2, OGDH, SDHA, SDHB, SDHC, SDHD, SLC25A1, SUCLG1, SUCLG2
